Paper: PMC11464572
Source: Rummagene, which extracts columns of genes from supplementary tables. Genes are given as human symbols even where the study used another organism, and not in the table's order.

Column: 41698_2024_726_MOESM1_ESM.pdf-11-Gene
Genes (34): EPHB3, DOCK10, HTT, COL11A1, DEF8, EML3, DENND4C, GSG1L, ACTN1, ANAPC4, DLL3, DNAH17, ELN, BPTF, CDH10, FBL, CLEC9A, CR1, BIVM, LRIG2, SELENOI, ADCY2, ERC2, GOLGA8K, GUCY2D, ACSM2A, ITPR1, DBNL, FAM13C, FCSK, INPP4B, FBN2, AIFM1, HMGN1

Column: 41698_2024_726_MOESM1_ESM.pdf-12-LRP1B
Genes (29): POLE, RYR3, NF1, PSG6, LUZP2, PPP2R2C, RNF40, PPIL4, SLC13A5, PDE9A, RBM10, TENT4A, MANBA, NUB1, MRRF, PRAMEF4, MYO15A, SLC34A2, SLC6A12, PHF6, SLC6A3, PTPRT, SMC4, MYCBP2, NRXN3, MED12, SLC4A8, SLC25A32, MET

Column: 41698_2024_726_MOESM1_ESM.pdf-13-SMC4
Genes (16): TRAPPC13, SMC4, SUSD1, TAF2, UBE2A, ZNF680, ZNF730, TSC2, XPNPEP3, TRIM26, TAF4B, SRP72, STK11, TMEM237, SNRPN, TNR
